Paper: PMC8518248
Gene lists read by software from the paper's tables and supplementary files (Rummagene). Names were converted to human gene symbols, whatever the organism studied; row order is not kept.

Column: 13075_2021_2633_MOESM2_ESM.xlsx-Table_S1_-_Olink_panel-Assay
Caption: concurrently collected serum samples by Olink Proximity Extension Assay (PEA) technology using 11 (cardiometabolic, cardiovascular—**2**)  Additional file 2. Tables S1-S8
Genes (826): NCR1 TNFRSF10A CA12 DFFA B4GAT1 PDCD1LG2 SEZ6L2 RIGI CA5A WASF1 PRSS2 LYPD3 IRAK1 CEACAM8 YES1 IDUA MARCO PDGFRB RGMA CKAP4 TNFRSF6B VEGFD LRP11 SCARF1 ANXA11 CPA2 ERBB2 SNAP29 STX6 CD109 VCAM1 CPE GRAP2 ALDH3A1 LPL CRTAC1 PGLYRP1 CD207 CD209 FOLR1 LTA4H GZMH XG TNFRSF19 BCAM GP1BA BTN3A2 FAS WIF1 CCL8 ATP6AP2 ITGB1 IL17D COMP CTSO CD164 EDAR CPXM1 F7 CD46 LXN DEFA1 DKKL1 SCGB3A1 RET IL13RA1 TNFSF13 CEACAM1 TDRKH LILRB5 CXCL6 IGSF3 PRKRA STX16 C2 HEXIM1 LHB IGFBP7 TRIM21 SIRPB1 CST5 SRPK2 KLK13 CLEC7A GALNT3 PILRB PAG1 OSMR GHRL TLR3 ANGPTL3 TF COL18A1 GPNMB TNFRSF11A TREML2 CRNN TNXB SLAMF7 RELT STK4 CCL2 CRH CHL1 CRIM1 TNFRSF11B IGF2R CCL17 FCN2 FABP2 SCARB2 WFIKKN1 JAM2 CXCL1 KLK6 WAS OMG RASSF2 NOMO1 MDGA1 NECTIN4 SCARF2 FSTL3 LAMA4 SOST ALDH1A1 CPM ITGA5 TRAF2 ST6GAL1 EGLN1 LY9 CXCL12 RARRES2 ADA CTSC CFC1 TCN2 CA4 BAMBI LYVE1 SULT1A1 GLB1 PLTP B4GALT1 PTK7 SMOC2 F11 GSAP TYRO3 ANGPTL1 VCAN HTRA2 MMP9 SH2B3 CCDC80 PRELP KITLG IL17A ARSB CBL ESM1 SPON1 PGF SCARA5 PADI2 AMN GDNF TNFRSF10C LAYN CRISP2 TANK PON3 CD69 FCER2 CDH3 MAP2K6 PLXNB2 LIFR RETN CXCL8 XCL1 DPP6 DPP10 CR2 HAO1 LAIR1 NUDT5 TGFBI REG1A CDSN CGA AXIN1 PPY TNFSF10 GLO1 COL1A1 PAPPA SULT2A1 CLEC4A HMOX1 ARHGAP1 LILRA5 FGF2 ITGB6 PLA2G7 FCRL6 MERTK MAEA CCL21 PTH1R IL16 PRDX3 VAMP5 AGRP ARSA IRF9 TIE1 CTSD PREB FETUB LILRB4 MMP7 DAG1 PAK4 GUSB TNNI3 KLK10 IKBKG OPTC CNTNAP2 SERPINB8 CLUL1 ERBB3 STX8 SPARCL1 TNFSF13B AGR2 CTSZ CLSTN2 BACH1 LAG3 TNFSF14 FLRT2 FOSB ICAM2 TIGAR MB CD160 CD244 NAAA HGF ENG NPTXR SERPINA9 ITGAV XPNPEP2 TNFRSF21 SEMA4C BCAN TMSB10 CA2 S100P CNTN1 CD83 NBN CNTN2 FGFBP1 CD79B RARRES1 NFKBIE KIT SERPINA7 PLXNB3 SIGLEC1 CCL18 ENTPD2 NFATC3 LILRB1 CTSS TSHB PEAR1 CD27 CHI3L1 MEPE VSIG2 CA13 DSG4 CPB1 PLXNA4 HAVCR1 PPP1R2 CAPG CTSL BCR TFF2 MSMB CDH1 RCOR1 SPP1 SMAD1 CD200R1 MILR1 ANGPTL4 DDAH1 SPINK1 FUCA1 TNFRSF1B MMP12 GFRA3 IL12B PILRA CTSH GCG PI3 P4HB QPCT LAT IL17C THBS2 CD59 TNFSF12 CPA1 PRDX5 ITGA6 PLXNB1 BANK1 RGMB CSF2RA TXLNA FCGR2A ESAM ITGB1BP1 PROC DCBLD2 GZMB COL4A1 SLITRK6 FLT4 CXCL10 NOTCH1 CXCL11 GALNT2 MMP10 FCRL3 DCN SELE SIT1 PTPRJ CLSTN3 CCL28 PDGFC ROR1 STC1 ST3GAL1 EFEMP1 FRZB ENTPD6 CXCL13 CLMP SELPLG DCTN2 FCGR3B PXN ITGB7 CDH5 TNFRSF9 INPPL1 MBL2 FBP1 ENO2 IL10RA CD177 SLITRK2 CCN1 TNFRSF13B KYAT1 CD84 CEACAM5 CLEC1A LYAR FES LGALS7 CADM3 SERPINA12 EIF4G1 BOC NID2 CNDP1 CCL5 REG4 DPP4 SAA4 IGFBP1 FABP9 HS6ST1 NGF QDPR GKN1 IGF1R TACC3 MET CD300LG BLVRB SUMF2 CLEC11A LRRN1 ACAN REN CD163 PEBP1 TGFBR2 CXADR KRT19 CD1C DNER SPINK5 MASP1 DLL1 CASP3 LILRB2 NTF4 CES1 OSM CLEC6A HAVCR2 TGFA PDCD1 PRKAB1 TCL1A LRP1 TPSAB1 IL1R1 GDF15 PLAUR MFAP5 CCL16 VEGFA RRM2B TMPRSS15 EPHB4 S100A11 MVK FGR RSPO1 NUCB2 FOLR3 PODXL2 GALNT10 THBS4 TACSTD2 ACVRL1 AMBP S100A12 THOP1 EDA2R LTBR CD40 LAIR2 MATN3 CSF1 CCL24 DAPP1 SEZ6L ARHGEF12 CFHR5 LRIG1 CRKL PVALB CNTN5 CALCA CES2 VEGFC NPDC1 CCL13 SKAP1 GCNT1 IL4R PON2 PIK3AP1 PRCP PSMA1 PCSK9 VIM CLEC4C SRC CLEC4G METRNL TAFA5 MEGF9 SDC1 MMP3 PCOLCE ICAM3 EGFL7 ACP6 CCL25 ITGA11 IL6R SIGLEC7 DDR1 COLEC12 IGFBP3 FCRL1 SOD2 TNFRSF10B CD58 HDGF MPO TMPRSS5 SLAMF1 ICAM1 LCN2 BGN FAM3C LAT2 VWC2 SPINT2 SPINT1 EGFR FOXO1 CCL14 IFNLR1 LTA MSLN CD38 TXNDC5 TNFRSF4 CANT1 TINAGL1 PAMR1 GAL TNFSF11 CCL11 IL17RB CTSV PPIB SCGB3A2 ITGB5 LY75 FKBP1B PPP1R9B CDH2 CXCL16 EPO FCRL5 HAGH DECR1 IGFBP6 CD2AP TGFBR3 CD300C NPPC IL1RN CD6 TNR CCL19 TRIM5 SIGLEC10 APP PDGFRA SORT1 CXCL9 PRKCQ NTRK3 MSR1 FAM3B TIMP1 ZBTB17 SH2D1A CNTN4 CDH6 EFNA4 ANPEP IFNGR1 STXBP3 CST3 CLEC10A PRSS27 DCTN1 NCF2 IL17RA FCRLB BAG6 SORCS2 CA9 GFRA2 CD300LF EPHB6 SDC4 ENTPD5 CLEC1B DNAJB1 ROBO1 SEMA3F MANF NCAN TOP2B PTPRS NCAM1 HSPG2 ADGRE2 PRTG EZR TNFRSF1A MAGED1 GAS6 SIGLEC6 JUN MEP1B CTSF LAMP3 ENAH AMIGO2 IL36R IL1R2 MIF ITM2A TFPI2 BTC IL7 MOG AXL IL6 NBL1 ADGRG1 KYNU CSNK1D BID DPP7 CDON ITGB2 TNC PRSS8 UMOD CX3CL1 GRN RSPO3 ARG1 KLRD1 CSTB CD274 SMPD1 CRHBP CHRDL2 AGR3 AIFM1 IL12RB1 PODXL MCFD2 AOC3 PCDH17 INHBC CCL7 TP53 TYMP SLAMF8 VASN PSIP1 ANGPTL7 SSC4D EGF CCL23 TRRAP CD4 ASAH2 ANG IL18 PVR CD40LG LYPD1 SCAMP3 IL27 AZU1 FLI1 MAP4K5 NINJ1 NRP2 FAP APEX1 NECTIN2 DKK3 IL7R IQGAP2 CST6 USP8 CD99L2 SPOCK1 FURIN TFPI SERPINA5 ALCAM TEK NADK HPGDS TNFRSF14 IL10 FABP4 CLEC14A SNAP23 GLRX FASLG IGFBPL1 CD48 IRAG2 CCL3 BCL2L11 DLK1 ABL1 GH2 MFGE8 CDCP1 AHCY PRDX6 SERPINB6 LYN CA3 TPP1 GZMA AREG ANGPT1 CRTAM APBB1IP TUBGCP5 CD93 CTRC CCL15 CCL4 EDIL3 MMP2 CDHR5 MESD PFKM WFDC2 MATN2 IL10RB NRP1 SPON2 MGMT CD200 CLEC5A S100A4 ANGPT2 TIMP4 LGMN KAZALD1 MIA TGM2 DRAXIN KLK12 FGF19 C1QTNF1 CRELD2 ERBIN PLIN1 ICOSLG CDNF CD70 PRDX1 WNT9A NTRK2 ADM CD28 ROBO2 PTPRF DSC2 OMD HSD11B1 APLP1 MRC2 CA6 UNC5C NID1 COCH CLEC4D HCLS1 ADGRG2 VSIG4 PTN TFF3 HNMT TIMD4 PROK1 ADAMTS13 SFTPD LEP THPO ERBB4 SPARC ENPP7 NMNAT1 SEMA7A PRTN3 CA1 CHIT1 SELP RTN4R DDC TREM1 RNASE3 PAM APOM TNFRSF12A SELL CA14 PTX3 WFIKKN2 METAP1D HS3ST3B1 NTF3 SIRT2 CD5 CCL20 ACE2 ANXA1 CXCL5 GPC1 ZBTB16 BST1 MYOC KLK11 FADD PARK7 EPHA2 PECAM1 ATG4A

Column: 13075_2021_2633_MOESM2_ESM.xlsx-Table_S2_-_SSc-Cont_PBC-GeneSymbol
Caption: concurrently collected serum samples by Olink Proximity Extension Assay (PEA) technology using 11 (cardiometabolic, cardiovascular—**2**)  Additional file 2. Tables S1-S8
Genes (73): PARP1 HNRNPUL1 DDB1 CDC37 ATP6V0E1 WDR6 VARS2 H4C8 EIF3L RPA1 TUBB DEXI SEPTIN9 ZBTB4 MCRIP1 RUNX3 LYAR NUP214 ABCF1 XRCC6 MATK CCT7 IL2RB TMEM60 ADCY4 SLC25A42 TNFSF13B PRAG1 SCRN1 C10orf105 JADE2 PHRF1 HNRNPM EEF2 CHAMP1 TNFSF10 TSPAN32 ALDOC MAGED1 SPOCK2 POM121C ANAPC1 SMARCA4 ESYT1 REM2 SRP68 PRPF8 SKAP1 ISY1 NUP62 COG2 PCSK7 CD81 HSH2D SLC26A8 EOMES BMS1 BICRA ELP3 PRKCH RGL2 CYFIP2 LRFN3 AARS1 HERC1 PABPC4 SAFB2 BRD1 IL7R COPA RFTN1 PTBP1 HSPB1

Column: 13075_2021_2633_MOESM2_ESM.xlsx-Table_S5_-_SSc-Cont_serum-Assay
Caption: concurrently collected serum samples by Olink Proximity Extension Assay (PEA) technology using 11 (cardiometabolic, cardiovascular—**2**)  Additional file 2. Tables S1-S8
Genes (64): SCARF2 RGMA CCL19 SCARA5 CEACAM1 PDGFRA ANPEP PGF LAMP3 HS6ST1 CX3CL1 CRTAC1 CST6 NTRK2 EGFR CCL7 CCL21 CLEC14A B4GAT1 PVALB WFDC2 DNER LAYN CA14 IL6 TNFRSF21 ASAH2 ERBB2 TNFRSF10B GDF15 FCER2 XG TXNDC5 PVR TNFSF10 EDA2R CCL13 CA12 CD207 CXCL13 THBS4 KRT19 CD93 SFTPD CA4 IGFBP6 COL4A1 FABP9 TNFRSF4 TAFA5 HSPG2 TNC ITGAV ERBB3 SOST MSLN TGFBR3 ADGRG2 CTSV RET EPHA2 MFAP5 DPP4 HPGDS

Column: 13075_2021_2633_MOESM2_ESM.xlsx-Table_S6_-_expanded_S5_p_0_05-Assay
Caption: concurrently collected serum samples by Olink Proximity Extension Assay (PEA) technology using 11 (cardiometabolic, cardiovascular—**2**)  Additional file 2. Tables S1-S8
Genes (193): SELL CTSV GDF15 DDC GPNMB COL4A1 EIF4G1 SERPINA5 CD46 CDON ADAMTS13 LHB MEPE HSD11B1 KLK13 SCARF2 CD207 TNNI3 TAFA5 ZBTB17 FASLG HAVCR2 GFRA2 KAZALD1 PRKRA GLRX NCAN CD209 RET TGFBI CPE BCAN ERBB4 RGMA SMOC2 SPP1 TIMP4 TNFRSF4 GALNT2 CLEC14A CD244 CD79B LAMA4 BID CA3 DSG4 GAL SERPINA9 NECTIN2 SEMA7A FOSB ENPP7 MFAP5 PTH1R REN IGF1R RSPO3 B4GAT1 XPNPEP2 WFDC2 TRIM5 HSPG2 ANGPT1 MGMT HS6ST1 SFTPD CTSD NRP1 FES ERBB2 FAP ITGB1 CLEC10A EDIL3 SPINK5 TNC CCL19 CXCL8 CDSN ITGB5 SCARA5 ERBB3 LAYN CLEC6A GRN IL6 IRF9 COMP HAGH IGFBP6 SCARF1 CDH1 VWC2 CCL2 KLK10 RIGI MIA SH2B3 PSIP1 CCL7 TNFRSF9 PDGFRA C2 EDA2R CA14 TNFRSF6B CRTAC1 GPC1 ENAH PRKAB1 THBS4 PGF NTRK3 DNER TNFRSF1A LPL TNFRSF21 TNFRSF10B CA4 TFPI CNTN1 PVR PSMA1 IL17RB CST6 ENTPD6 METAP1D PVALB HPGDS CA12 TEK ITGAV CEACAM1 MMP7 SCGB3A1 APOM LAMP3 CCN1 PAMR1 FABP2 RARRES2 CDH6 KIT EPHA2 CNDP1 ADGRG2 FOLR1 CD6 EFEMP1 SERPINB8 SDC4 NTRK2 TYMP CD1C TNFRSF1B ANPEP SELPLG CPA2 KLK6 CXCL10 XG FCER2 CAPG CCL21 SIGLEC7 FABP9 DPP4 TLR3 PROK1 TGFBR3 PRELP KRT19 CD200 CD93 MSLN TXNDC5 TNFSF13 CKAP4 SOST PROC TACSTD2 AREG TRRAP CCL13 CSTB CPM ASAH2 EGFR CXCL13 PI3 CANT1 CX3CL1 TNFSF10

Column: 13075_2021_2633_MOESM2_ESM.xlsx-Table_S7_-_MRSS_serum_p_0_05-Assay
Caption: concurrently collected serum samples by Olink Proximity Extension Assay (PEA) technology using 11 (cardiometabolic, cardiovascular—**2**)  Additional file 2. Tables S1-S8
Genes (170): TFPI TREM1 ANGPT1 CLEC14A ERBB3 TXLNA ARG1 BCR B4GAT1 CD300LF CD177 TPSAB1 CDH5 ANPEP WFIKKN1 LPL CCN1 EPHA2 CFHR5 SLITRK2 MYOC MMP2 EDA2R ICAM2 TNFSF11 PPP1R2 FOSB NCAM1 LAIR2 IL6 NFKBIE MERTK TANK FETUB GRAP2 SELL CAPG PTPRJ GH2 CD1C CXCL1 CNTN1 DPP4 IL1R2 PAG1 ENAH DSG4 SOST XG COL18A1 CRTAC1 MSLN FADD SERPINA5 FGR PGF PTK7 CDSN PAK4 LCN2 CCL18 NTRK2 CHI3L1 HPGDS LYN ADGRG2 RARRES1 FABP2 GSAP TAFA5 CA14 FGFBP1 CNDP1 DPP6 CD46 GCNT1 VEGFD NTRK3 TRRAP ADAMTS13 TNFRSF10B TNFSF12 APEX1 BST1 BACH1 THBS4 CD58 NECTIN2 EGFR ABL1 SMOC2 MSMB PCSK9 ITGAV IL7R PSIP1 CKAP4 CTSD F11 DPP10 PDGFRB PON3 RGMA CEACAM1 TNFRSF6B METAP1D TNFSF10 ERBB2 TNC COMP PODXL PECAM1 CTSV TNFRSF4 CD48 ZBTB17 SEZ6L GDF15 ALCAM SELE ERBB4 MET VEGFA ITGB1 APLP1 DEFA1 NOMO1 CD200 IGFBP6 WASF1 EGLN1 RNASE3 CD109 HEXIM1 CLUL1 CBL PRELP NCAN AXL NBL1 TGFBI DDC SCARA5 ITGB7 TNFRSF12A BANK1 ACVRL1 TIMP4 DKKL1 TMPRSS5 CCL3 DNER FAM3B RCOR1 TMSB10 CA6 CPE CA3 UMOD TF MAP4K5 DLL1 HDGF GRN SIRT2 CRISP2 LAYN LAT2 CPM FLI1

Column: 13075_2021_2633_MOESM2_ESM.xlsx-Table_S8_-_top_PBC-skin_corrs-Gene
Caption: concurrently collected serum samples by Olink Proximity Extension Assay (PEA) technology using 11 (cardiometabolic, cardiovascular—**2**)  Additional file 2. Tables S1-S8
Genes (74): USF1 AK2 IRF2BPL KCTD10 POLR2J2 HERC6 TPI1 HMBOX1 HBA2 TFG AMY1A CLEC4A PABPC3 TGFBR2 HLA-DRB4 IGFLR1 IFI27 EIF5A GSTM2 ACCS YBEY SVBP ZHX2 MAU2 CDK5RAP2 TCHP TRIR CDC42 RPS12 RPL14 RPA1 MPPE1 HLA-A FKBP5 HLA-DRB1 THOC3 HLA-C NUDT14 ZRANB1 SRP14 HFE PSMF1 HLA-DQB1 RAD21 MT1X AMFR RESF1 NCAPD2 PEX6 NAPRT ITGB1BP1 OAS2 FNTB RRP7A WDR48 KDELR2 RPS23 TRPT1 XAF1 TSC22D3 MX1 PPAT HLA-DPB1 DSTYK HERC5 RPS26 POMZP3 ERAP2 TRPC4AP SMIM5 NQO2 SMN1 NFKBIA ZFAND2A

Column: 13075_2021_Article_2633.nxml--Protein_name
Caption: As shown in Fig. 1b and listed in Table **3**  Serum proteins significantly associated with modified Rodnan Skin Score (FDR < 0.05)CytokinesCCL18GDF-8CCL3ECM proteinsNOVSMOC2EnzymesCA6PCSK9DDCGrowth factor receptorsEGFRDNERERBB4NTRK2Growth factorsVEGFDPGFVEGFAIntegrinsITGAVITGB1LectinGal-4OthersRCOR1THBS4PSIP1ALCAMADGRG2ENAHIGFBP6CD177CD58SOSTLYNDPP6Ep-CAMTFZBTB17LAYNTRAILIL-1RT2PECAM-1TNF receptor superfamilyTRAIL-R2TNFRSF12A
Genes (35): CD177 CD58 DNER CA6 DDC CCL3 VEGFD SOST TNFRSF10B TNFSF10 VEGFA PCSK9 IL1R2 CCL18 ENAH PSIP1 ITGB1 SMOC2 DPP6 TNFRSF12A ADGRG2 PECAM1 PGF TF ERBB4 ITGAV RCOR1 EGFR NTRK2 IGFBP6 THBS4 LAYN LYN ALCAM ZBTB17
